Paper: PMC6868013
Source: Rummagene, which extracts columns of genes from supplementary tables. Genes are given as human symbols even where the study used another organism, and not in the table's order.

Column: 41419_2019_2117_MOESM1_ESM.docx-0-Increased_expression_by_IGF2R_knockdown
Caption: to be commonly upregulated or downregulated, respectively, by IGF2R knockdown (Fig. 4b, Supplementary Table **S1**)  Supplementary tables
Genes (27): ITPR1, SHISA5, CYP26B1, TMEM87B, ALCAM, MED28, DCTD, BCAT2, MSRB3, PLCL2, CARS2, CLIC4, NAMPT, SFT2D3, PTBP3, SGTA, CRISPLD2, CYFIP2, LSM14A, SESN1, CREM, SNAP25, PLAUR, FECH, ACAD8, VPS8, AGO4

Column: 41419_2019_2117_MOESM1_ESM.docx-1-Decreased_expression_by_IGF2R_knockdown
Caption: to be commonly upregulated or downregulated, respectively, by IGF2R knockdown (Fig. 4b, Supplementary Table **S1**)  Supplementary tables
Genes (75): TMEM167A, ENOX2, AUP1, AP2B1, TMEM41B, RPS24, STYX, COG5, MGAT5, SLC2A1, ARL6IP4, DNAJB11, SMIM19, BNIP3L, KARS1, ZC3H7B, SKP1, MARCKS, VPS54, HTATSF1, DYNC1I2, ALKBH5, SELENOT, GPN3, MAPRE1, RBBP8, GTF3C6, FYTTD1, ATL3, NARS2, ITGB1BP1, SKAP2, ARNT, CCDC28A, OSBPL10, TOMM5, CMAS, MIMS2, OSGEP, TNS3, DNAJC3, RABL6, ACOT13, TAF13, RRBP1, RER1, UMAD1, ZCCHC17, H1-10, HOXA3, NRM, NMD3, WWOX, PRUNE1, TFDP1, ZNF106, C1D, DPCD, SCML1, ZNF593, TM2D2, CDC42SE2, CFDP1, TSN, LRBA, PAAF1, MOSPD1, PEX19, SNAPC5, PARP2, BRCC3, SFR1, IGF2R, CCNY, SMIM20
